Gene lists read by software from the paper's tables and supplementary files (Rummagene). Names were converted to human gene symbols, whatever the organism studied; row order is not kept.

Genes (168): CBLB, MPPED2, SH3GL2, POU4F1, MMP2, NBL1, PTPRG, EPB41L3, PANK1, HHIPL2, TUSC1, IRF8, ADGRA2, NR4A2, CTSF, RECK, ERC2, SPATS2L, PCOLCE, FFAR4, MAPT, CYP2C8, BDH1, PPM1L, HOXB13, SYTL2, SHFL, ABCC3, PPP1R26, TMC4, SCNN1G, TNS1, MARCKS, ANPEP, SEL1L3, STXBP6, AADAT, PDE4D, GAL3ST1, DCLK1, PLCG2, MDFI, PDGFD, FOXRED2, MIGA1, CSMD3, APLN, NKAIN2, SMCO4, SLC40A1, MOXD1, ADGRE5, DLX5, RNF144A, NFE2L3, BEND5, C1QTNF4, TM4SF1, ASAP2, RENBP, NEIL2, CASP12, ATP6V1C2, MISP, CLIP3, CYP7B1, PGBD1, FOXP2, SLC16A3, LRFN3, SEMA5A, RNF130, CAV1, MEIS1, SERPINB9, FLRT3, SPP1, OBSL1, CDK14, CD34, TGFB2, FSTL1, BIK, COL4A1, SOX21, FBLN5, LMTK3, VNN1, ITGB3, FERMT1, KBTBD11, C3, MYCL, PHACTR2, CDH2, MAGOHB, JAZF1, ZNF233, HS6ST2, LMTK1, RUNDC3B, TLR6, DOCK8, OCIAD2, EVL, FHL1, ARHGAP44, BMP3, GLIPR2, CYP1B1, TLR1, PLCB1, EFNB2, USP13, UPK3A, HOXC9, MYLK, IGSF3, ZFP37, PIANP, ZNF25, RASL11A, CABLES1, PAX9, RASEF, TMEM64, SLC22A17, DCP1B, EDIL3, PCSK9, DEGS2, PIK3R1, OLFML2B, CFTR, TMED3, MTMR7, B4GALT6, MACROH2A2, ZNF202, BEX4, SLC16A12, RBP4, LDHB, TINAG, PRDM5, GASK1B, FUT1, CSF2RA, SELENOP, WIPF1, CHD7, AMACR, MT2A, ALDH2, KCND1, FZD8, THSD7A, CMBL, KRT19, TSPAN7, HTATIP2, MFAP2, ATP8A1, GLUL, ST6GAL1, ATF7IP2, TNFRSF21, NID2
Column: 41598_2021_94442_MOESM7_ESM.xlsx-GSEA_Top_10-Unnamed_1
Caption: exclusively related to phosphorylation-dependent cellular signaling (Fig. 4c). For full GSEA results, see Table **S6**  Supplementary Information 7

Genes (174): HHIPL2, ATP8A1, BDH1, SPATS2L, CDH2, SOX21, IGSF3, CAV1, CASP4, ZNF235, DLX5, CYP2J2, NFE2L3, TMC4, EPDR1, MT1X, TMED3, MYLK, MFAP2, CDK14, MACROH2A2, VNN1, MISP, SLC16A3, BEX4, JAZF1, FFAR4, AADAT, CYP1B1, ZNF25, ST6GAL1, MOXD1, COL4A1, CLIP3, PPP1R26, TLR6, FERMT1, ABCC3, MTMR7, PCOLCE, LMTK1, CD34, FUT1, SPP1, LDHB, RUNDC3B, MICOS10-NBL1, TSPAN7, CYP7B1, ZFP37, B4GALT6, DCP1B, IRF8, EFNB2, TLR1, BEND7, CSF2RA, EVL, TNS1, RASEF, PANK1, SMCO4, CMBL, RASL11A, TNFRSF21, FOXP2, EDIL3, LRFN3, SLC16A12, CFTR, AMACR, CTSF, FHL1, ALDH2, SEPTIN3, ATP6V1C2, PCSK9, WIPF1, C1QTNF4, PIK3R1, PLCG2, RNF144A, ZNF14, SCNN1G, PAX9, PDGFD, TGFB2, ANPEP, PPM1L, ITGB3, MYCL, STXBP6, TM4SF1, PDE4D, DEGS2, MARCKS, RBP4, BMP3, SELENOP, PGBD1, GASK1B, PHACTR2, DOCK8, HTATIP2, UPK3A, SERPINB9, ARHGAP44, FBLN5, LMTK3, MAGOHB, MMP2, CSMD3, C3, OCIAD2, FLRT3, KCND1, OBSL1, NEIL2, CABLES1, MAPT, PRDM5, ASAP2, GLUL, GAL3ST1, SEL1L3, FZD8, RENBP, OLFML2B, PLCB1, USP13, KRT19, SLC40A1, CASP12, FSTL1, PTPRG, MDFI, THSD7A, ERC2, DCLK1, SEMA5A, SLC22A17, HS6ST2, SH3GL2, ZNF202, GGTA1, NKAIN2, RECK, CBLB, CHD7, TUSC1, NR4A2, MIGA1, KBTBD11, HOXB13, POU4F1, BEND5, ADGRA2, PIANP, TINAG, HOXC9, BIK, SYTL2, NID2, MPPED2, SHFL, TMEM64, APLN, EPB41L3, ADGRE5, GLIPR2, MEIS1, RNF130, MT1E, ATF7IP2
Column: 41598_2021_94442_MOESM7_ESM.xlsx-GSEA_All_Hallmark_Sets-Unnamed_1
Caption: exclusively related to phosphorylation-dependent cellular signaling (Fig. 4c). For full GSEA results, see Table **S6**  Supplementary Information 7

Genes (30): ARHGAP28, PKHD1, TSPAN8, BEND4, DSP, GSTM1, CAMK1D, TNFRSF1B, LIMCH1, RTP4, SLC6A17, LGALS9, RASGEF1B, ARHGEF3, RASL11B, CXCL10, WNT5B, MX1, CHPT1, USP18, SLC44A3, PTPDC1, OAS1, CDH6, DCLK3, MTCL1, HPGDS, SLCO4A1, OAS3, CPNE8
Column: 41598_2021_94442_MOESM11_ESM.xlsx-Pkd1_down_Pkd2_up_GSEA-Unnamed_1
Caption: Supplementary Information 11

Genes (68): CTXN3, GDNF, SI, IL1RN, ATP6V1B1, MEST, ITM2A, EPHA7, NKAIN1, NRK, EMP1, TWIST1, ROBO1, MGP, DMD, EYA4, MGAT3, PCDH11X, DACH2, GULP1, VGLL3, TG, IGF2, CHRDL1, SH3RF2, GPD1, ANGPT1, ANXA1, DSEL, PDGFC, EPHA3, COL11A1, PROS1, BRINP3, WNT6, PCDH10, WHRN, LRFN5, PAX3, SH3KBP1, ARHGDIB, OSR1, CDH10, SEMA3D, CEMIP, CTSO, PIEZO2, ARMCX4, CERS3, ALDH1A1, ADGRL3, BCHE, CCN4, CDKL5, UCHL1, LTBP1, NAP1L3, CLDN9, PABPC4L, PCDH9, EPHB3, ANK2, PWWP3B, WNT10A, GXYLT2, VSNL1, CD44, EMP3
Column: 41598_2021_94442_MOESM11_ESM.xlsx-Pkd1_up_Pkd2_down_GSEA-Unnamed_1
Caption: Supplementary Information 11

Genes (39): COL4A3, BHLHE41, GATA3, EPHB2, KCNJ16, MUC1, G6PC3, FOXJ1, VEPH1, GBP4, CP, ALDH1A2, ANKRD1, PKD1, LCN2, LRP2, CYS1, SORL1, FAM171A1, TSPAN12, MMP15, HEG1, CGNL1, EFHD1, PCBP3, ITGA2, CDKL1, SORBS2, EIF2S3, RANBP17, PPP1R14C, PEG3, USP29, MID2, RSAD2, DHX58, DDX3Y, PRKAA2, ARHGAP24
Column: 41598_2021_94442_MOESM11_ESM.xlsx-Pkd1ko_downregulated_GSEA-Unnamed_1
Caption: Supplementary Information 11

Genes (21): GCNT1, VIM, FAM43A, RTN4R, SLITRK6, ROBO2, RBM11, DACH1, PCDH17, MTRF1, CFH, RORB, KIF19, ESPN, UNC93B1, SLC16A7, PCDH7, ANTXR1, POSTN, NR2F1, EPHA6
Column: 41598_2021_94442_MOESM11_ESM.xlsx-Pkd1ko_upregulated_GSEA-Unnamed_1
Caption: Supplementary Information 11

Genes (142): TMSB4X, BPGM, LY6E, TSPAN13, CRPPA, FRAS1, IL18R1, FN1, FOXL2, NUDT4, HMGCLL1, MEGF9, ZNF354C, ID4, ARC, AK4, SACK1B, IGFBP2, PLAGL1, PCYT1B, PCDHB10, MTUS1, TTLL7, MAP2, TRIM68, MYL9, NREP, POGK, CACNA1G, RNF128, SOX11, PAK1, FGFBP1, FABP5, DAGLA, PALLD, RCN3, ITGA5, PTGR1, GPC6, CLDN1, IRX2, P4HA3, NTN1, MPP2, PPIC, GRAMD2A, GPC4, PCDHB8, LTBP2, COTL1, TRAM1L1, PCDH18, MSLN, LGALS1, CTH, CLU, CLDN8, COL8A2, FGF5, HDAC5, GJB2, WWOX, GPX8, MCC, CA13, HHAT, HOXD8, SGCB, SYTL4, JAG1, LTBP4, PAK3, PRELID3A, TGFB3, P4HA2, GJA1, CTSC, TMEM44, PKIA, ADGRL1, TMCC2, PIK3R3, EGLN3, CHIC1, PMEPA1, SPCS3, PIK3CG, ARHGDIG, MYO7A, RGCC, SYNGR3, GPRC5B, CHN1, FUT9, SFRP2, HOXD9, FGFR3, GGH, CKMT1A, NT5E, HEBP1, MAP3K7CL, NOTCH3, EHD2, CREB3L4, SRRM4, LGR6, BNIPL, TCF7L1, SOSTDC1, SVIP, CSRP2, SELENOM, JRK, SERTAD4, MR1, TBKBP1, PRICKLE3, FZD1, LRATD1, MGARP, THEM6, STARD5, DSE, FCGRT, NDRG1, CERS4, MECOM, HSPB8, DAPK2, PAM, JPH1, ANGPTL4, SRD5A1, MACROD2, PCDHB16, SEMA3A, PRRG1, CADM1, PTK2B, MSANTD3-TMEFF1
Column: 41598_2021_94442_MOESM11_ESM.xlsx-Pkd2ko_downregulated_GSEA-Unnamed_1
Caption: Supplementary Information 11

Genes (116): XAF1, SYT12, SESTD1, NAPRT, CCNJL, ANKH, ZNFX1, SLC4A11, SMARCA2, IRGM, CPM, TBC1D4, PRRG4, TUBB3, RRAGD, REEP6, GBP2, PDE4A, MAL, P2RY2, AOC1, PLAUR, ARG2, EGR2, SPSB4, ATF3, NIPAL1, IER2, DZANK1, DUSP5, GDE1, GDF15, FOSB, AEBP1, RASD1, BTG2, NDRG4, FLRT1, CSDC2, MAN1C1, RPS6KA2, ADAMTS1, IFIH1, TLE4, IGFBP7, PODN, DUSP2, NR3C2, PSAT1, CSRNP1, ABCC4, CARD9, GPR15, PAQR5, B3GNT3, OAF, H1-10, ARL4D, IRX3, TRIB3, TMEM178A, NAV2, TGFBR3, CPE, SCG5, CDK18, NKX2-3, RNF213, SOX12, COBLL1, STXBP1, CHAC1, ZFPM1, FGF18, FIGNL2, CEBPB, MEIS3, CLIC5, GALNT7, TNFAIP2, SLC1A4, ATP9A, NMT2, DDIT3, CERK, NRG1, LRP8, ITGA1, AIF1L, ITPR2, ACSL1, SLCO2A1, LCOR, ASNS, IRF7, VLDLR, ANO1, CHKA, KIFC3, ARSG, CD274, PODXL, BCAT1, FOS, SLC6A9, SLC39A8, ISG15, PARVB, ZDHHC14, PTPRJ, DNM3, PIM1, MTCL2, AMPD3, ATF5, TSHZ1
Column: 41598_2021_94442_MOESM11_ESM.xlsx-Pkd2ko_upregulated_GSEA-Unnamed_1
Caption: Supplementary Information 11

Paper: PMC8302622
